Gene lists read by software from the paper's tables and supplementary files (Rummagene). Names were converted to human gene symbols, whatever the organism studied; row order is not kept.

Genes (13): MMP10 MMP12 MMP14 MMP2 MMP20 MMP24 MMP3 MMP7 MMP9 TIMP1 TIMP2 TIMP3 TIMP4
Column: oncsis201781x5.docx-2-Gene_name
Caption: Click here for additional data file

Genes (16): CTNNB1 EP300 ID2 KARS1 POSTN SMAD1 SMAD2 SMAD3 SMAD4 SMAD5 SMAD6 SMAD7 TAL1 TCF3 UBE2I WNT10B
Column: oncsis201781x5.docx-3-Gene_name
Caption: Click here for additional data file

Genes (6): AFP CD24 CD44 CXCR4 NF2 PROM1
Column: oncsis201781x5.docx-4-Gene_name
Caption: Click here for additional data file

Paper: PMC5623907
